Source: Rummagene, which extracts columns of genes from supplementary tables. Genes are given as human symbols even where the study used another organism, and not in the table's order.

Genes (7): MFF OPA1 PINK1 GAPDH MAP1LC3B TFAM NFE2L1
Column: fvets-08-756534.nxml--Unnamed_0
Caption: The primers and sequences used for RT-qPCR are shown in **Table 2**  Premier sequences used for real-time PCRPGC-1αNRF-1TFAMOPA1Mfn1Mfn2Drp1MFFPINK1ParkinP62LC3BGAPDH

Paper: PMC8577801
